Paper: PMC9046994
Gene lists read by software from the paper's tables and supplementary files (Rummagene). Names were converted to human gene symbols, whatever the organism studied; row order is not kept.

Column: Table_4.xlsx-Fold_Change-Log10-gene_name; Table_4.xlsx-Fold_Change-Raw-gene_name
Caption: (DEGs) was calculated and categorized by eggNOG class annotation ( Figures 7D, E and **Table S4**)  Relative expression of genes at 2 h, 8 h, and 24 h after radiation  Click here for additional data file
Genes (104): ADAMTS12, ADORA2A, ANKRD54, ASNSD1, ATP6V0B, B2M, BCAP31, BCL2A1, BTN2A2, C14orf119, CACNB1, CACTIN, CBX4, CCDC150, CD82, CDC42EP5, CHRM4, COL15A1, CPA4, CPNE5, CROCC, CXCL8, CYB561A3, CYB5R3, DLL1, DMBT1, DNAJC24, DTX3L, ENDOV, ESM1, EVC, FAM111A, FAM43A, FBXL2, FOS, FOSB, FRG2, FRG2B, GADD45A, GAGE13, GARIN4, GOLT1B, GPR61, HOXB6, HOXC10, HSD17B6, IBA57, IL23A, ITGA6, JUNB, KHDC1, KISS1, KLF16, KRT75, MAGEA2, MBLAC1, MED10, MUC15, MYC, PALM2AKAP2, PCDHA5, PCDHGA4, PHLDA1, PITHD1, PLEKHA8, PLK2, PYROXD1, RAB29, RAB6B, RHNO1, RND1, RPS6KL1, RRAD, SAT1, SC5D, SGTA, SH3YL1, SHOC1, SLC25A36, SMOC1, SOX17, SP6, SSR1, SSTR2, TAMM41, TBCK, TIMP1, TMEM250, TNIP2, TNK1, TOB1, TRADD, TRANK1, TSPAN12, TSPEAR, ULBP2, YPEL4, ZCCHC4, ZNF461, ZNF518A, ZNF555, ZNF615, ZNF784, ZNF888

Column: Table_3.xlsx-BMK_2h_DMSO_vs_2h_LY2606368-ID
Caption: levels of these 105 genes are listed in a heatmap ( Figure 7A and **Table S3**)  Fold changes in genes detected in all samples  Click here for additional data file
Genes (49): ATP6V1C2, AURKA, BCL2L11, CALM3, CCNE2, CCNF, CDCA2, CDCA8, CDKN1A, CHMP1B, DUSP3, FOS, FOSB, GCOM1, ID2, KIF18A, LEPROTL1, LIF, MAFK, MRPL19, MYC, NR4A2, OTX1, PARD6B, PCDHGA8, PDIK1L, PDPK1, PDXP, PIF1, PLA2G4B, PPP6C, PURG, PUS1, RELA, RGPD3, RIMKLB, RTN3, SAT1, SCAMP5, SLC7A2, SNRPD2, STX16, TGOLN2, TIMP2, TSC22D3, TXNRD1, WEE1, WFS1, YIPF6

Column: Table_3.xlsx-BMK_2h_DMSO_vs_2h_LY2606368-gene_name
Caption: levels of these 105 genes are listed in a heatmap ( Figure 7A and **Table S3**)  Fold changes in genes detected in all samples  Click here for additional data file
Genes (50): ATP6V1C2, AURKA, BCL2L11, CALM3, CCNE2, CCNF, CDCA2, CDCA8, CDKN1A, CHMP1B, DUSP3, FOS, FOSB, GCOM1, ID2, KIF18A, LEPROTL1, LIF, MAFK, MRPL19, MYC, NBL1, NR4A2, OTX1, PARD6B, PCDHGA8, PDIK1L, PDPK1, PDXP, PIF1, PLA2G4B, PPP6C, PURG, PUS1, RELA, RGPD3, RIMKLB, RTN3, SAT1, SCAMP5, SLC7A2, SNRPD2, STX16, TGOLN2, TIMP2, TSC22D3, TXNRD1, WEE1, WFS1, YIPF6

Column: Table_3.xlsx-BMK_8h_DMSO_vs_8h_LY2606368-ID
Caption: levels of these 105 genes are listed in a heatmap ( Figure 7A and **Table S3**)  Fold changes in genes detected in all samples  Click here for additional data file
Genes (207): ACVR1B, ADNP, AHDC1, AHNAK2, ARHGEF10L, ARL6IP1, ATP2B4, B4GALT5, BACH2, BAG4, BCL2L11, BCL9, BHLHE41, BOLA2B, BRD3, CBX2, CBX4, CCNA2, CCNB1, CCNE1, CCNE2, CDC20, CDC25A, CDC42SE1, CDK6, CDT1, CENPE, CHD7, CHIC2, CITED2, CNOT6, CREBZF, CSNK1G1, CTAG1A, CXCL8, CYB5B, DAPK3, DLL1, DUSP16, DUSP2, DUSP3, E2F2, E2F3, E2F7, EGLN3, ERCC5, EXPH5, FAM111B, FAM217B, FIGN, FOS, FOSB, FOXK1, FOXK2, FOXO3, FRS2, FSTL3, FZD10, FZD8, G2E3, GABARAPL1, GADD45A, GADD45B, GALNT8, GARIN4, GAS2L3, GATA3, GJC1, GOLM2, GOLPH3, GUCY1A2, H1-10, H2AC11, H2BC21, H3-5, H3C14, H3C15, H4C11, H4C12, HAS3, HES1, HEXIM1, HILPDA, HMGB2, HMGXB4, HOXD8, HSPA1B, HUNK, IER3, IER5, ING1, INKA2, INSIG2, INSR, IRS1, IRX3, JUN, JUNB, KAT6A, KCNA6, KCNJ8, KIF20A, KIF21B, LPCAT1, LZTS1, MAFA, MAFB, MAP3K9, MAPK7, MB21D2, MEIS1, MFAP3, MIEF2, MN1, MOB3A, MSX1, MTHFD2L, NDC80, NEK2, NHSL2, NOG, NPPC, NR4A1, NR4A3, NRSN2, PANK1, PCDH8, PCF11, PDE7A, PDGFB, PDGFRA, PDP2, PDPK1, PER3, PFKFB4, PHLDA2, PIF1, PIK3IP1, PIK3R1, PIP5K1C, PLCXD1, PLEKHG3, PLK2, PMP22, POU2F1, PPP1R18, PPP1R3B, PRXL2B, PTPRCAP, RAD52, RAD54B, RBM43, RCC2, REEP4, RELA, RGMA, RGS16, RIN2, RMI2, RNF122, RNF24, SATB1, SDCBP, SERTAD1, SGK1, SHISA3, SHOX2, SHROOM3, SIN3A, SIX2, SLC2A1, SLC45A1, SLC46A1, SLC7A2, SNX32, SOCS6, SOX12, SOX17, SPTLC2, STBD1, TAOK1, TCEANC2, TFAP4, TGFB3, TMEM37, TNFRSF18, TNFRSF1A, TNFSF9, TP53INP1, TP73, TRAF5, TRAM2, TRIB2, TSC22D3, TUBA1A, TUBB4B, TUBB6, UBE2C, UBE2O, UGCG, UPRT, USP37, VDR, WBP1L, WEE1, ZHX2, ZNRF3

Column: Table_3.xlsx-BMK_8h_DMSO_vs_8h_LY2606368-gene_name
Caption: levels of these 105 genes are listed in a heatmap ( Figure 7A and **Table S3**)  Fold changes in genes detected in all samples  Click here for additional data file
Genes (209): ACVR1B, ADNP, AHDC1, AHNAK2, ARHGEF10L, ARL6IP1, ATP2B4, B4GALT5, BACH2, BAG4, BCL2L11, BCL9, BHLHE41, BOLA2B, BRD3, CBX2, CBX4, CCNA2, CCNB1, CCNE1, CCNE2, CDC20, CDC25A, CDC42SE1, CDK6, CDT1, CENPE, CHD7, CHIC2, CITED2, CNOT6, CREBZF, CSNK1G1, CTAG1A, CXCL8, CYB5B, DAPK3, DLL1, DUSP16, DUSP2, DUSP3, E2F2, E2F3, E2F7, EGLN3, ERCC5, EXPH5, FAM111B, FAM217B, FIGN, FOS, FOSB, FOXK1, FOXK2, FOXO3, FRS2, FSTL3, FZD10, FZD8, G2E3, GABARAPL1, GADD45A, GADD45B, GALNT8, GARIN4, GAS2L3, GATA3, GJC1, GOLM2, GOLPH3, GUCY1A2, H1-10, H2AC11, H2BC21, H3-5, H3C14, H3C15, H3C2, H4C11, H4C12, HAS3, HES1, HEXIM1, HILPDA, HMGB2, HMGXB4, HOMEZ, HOXD8, HSPA1B, HUNK, IER3, IER5, ING1, INKA2, INSIG2, INSR, IRS1, IRX3, JUN, JUNB, KAT6A, KCNA6, KCNJ8, KIF20A, KIF21B, LPCAT1, LZTS1, MAFA, MAFB, MAP3K9, MAPK7, MB21D2, MEIS1, MFAP3, MIEF2, MN1, MOB3A, MSX1, MTHFD2L, NDC80, NEK2, NHSL2, NOG, NPPC, NR4A1, NR4A3, NRSN2, PANK1, PCDH8, PCF11, PDE7A, PDGFB, PDGFRA, PDP2, PDPK1, PER3, PFKFB4, PHLDA2, PIF1, PIK3IP1, PIK3R1, PIP5K1C, PLCXD1, PLEKHG3, PLK2, PMP22, POU2F1, PPP1R18, PPP1R3B, PRXL2B, PTPRCAP, RAD52, RAD54B, RBM43, RCC2, REEP4, RELA, RGMA, RGS16, RIN2, RMI2, RNF122, RNF24, SATB1, SDCBP, SERTAD1, SGK1, SHISA3, SHOX2, SHROOM3, SIN3A, SIX2, SLC2A1, SLC45A1, SLC46A1, SLC7A2, SNX32, SOCS6, SOX12, SOX17, SPTLC2, STBD1, TAOK1, TCEANC2, TFAP4, TGFB3, TMEM37, TNFRSF18, TNFRSF1A, TNFSF9, TP53INP1, TP73, TRAF5, TRAM2, TRIB2, TSC22D3, TUBA1A, TUBB4B, TUBB6, UBE2C, UBE2O, UGCG, UPRT, USP37, VDR, WBP1L, WEE1, ZHX2, ZNRF3

Column: Table_3.xlsx-BMK_24h_DMSO_vs_24h_LY2606368-ID
Caption: levels of these 105 genes are listed in a heatmap ( Figure 7A and **Table S3**)  Fold changes in genes detected in all samples  Click here for additional data file
Genes (660): AAK1, ABCG1, ABCG4, ACAA1, ACTG1, ADA, ADAMTS3, ADAP1, ADORA2A, ADPRHL1, ADRA2C, AFAP1, AFF1, AGO1, AGO2, AGT, AHCTF1, AHDC1, AIP, AKAP13, AKAP5, AKNA, ALDH3A2, ALDOA, ALKBH7, ALKBH8, AMFR, AMOTL1, APOE, AQP1, AR, ARC, ARHGAP12, ARHGAP23, ARHGEF11, ARHGEF26, ARHGEF4, ARHGEF7, ARK2C, ARL6IP1, ARSJ, ASAP1, ASS1, ASTL, ATF3, ATF4, ATF7IP, ATP2B4, ATP5MG, AUNIP, B4GALT5, BACH2, BAZ1A, BAZ2B, BBX, BCL2, BCL2L11, BCL9, BCL9L, BDP1, BHLHE41, BLM, BMPR1A, BPTF, BRD3, BRI3BP, BRIP1, BRWD1, C1QL1, CACNA1A, CALN1, CASP2, CBX2, CBX4, CCL20, CCL3, CCL4, CCNE2, CCNF, CCNJL, CDC14A, CDC20, CDC25A, CDC42EP4, CDC42SE2, CDCA2, CDH18, CDK6, CDKN1A, CDKN1C, CDYL2, CECR2, CENPC, CEP170, CFD, CGB1, CGB5, CHAF1A, CHCHD7, CHD1, CHD7, CHD9, CHI3L1, CHST7, CITED2, CLDND1, CLOCK, CLUL1, CNN1, CNNM2, CNOT6, CNOT6L, COPZ1, COX5B, COX7A2, CRABP2, CREB1, CREBBP, CRTC3, CSNK1G1, CSPP1, CTDP1, CTDSPL, CXCL8, CYB561A3, DCAF16, DCBLD1, DCBLD2, DCLRE1A, DDI2, DDIT3, DDX6, DET1, DICER1, DIXDC1, DNAJC25-GNG10, DNMT3B, DOP1A, DPY19L2, DPYSL2, DSTYK, DUSP3, DYRK1A, E2F2, E2F3, E2F7, EEF1D, EEF1G, EGFR, EIF1, EIF3K, EIF4A1, EIF4A2, ELOVL6, EP300, EPHA4, EPHB4, ERCC6L, ETV1, ETV5, ETV6, EXO1, EXPH5, FAHD2B, FAM111B, FAM217B, FANCM, FBXO2, FGF2, FGFR2, FIGN, FIGNL1, FOS, FOSB, FOXJ1, FOXJ3, FOXK1, FOXK2, FOXM1, FOXN2, FOXN3, FOXO4, FOXP1, FSBP, FZD6, FZD8, GABARAPL1, GADD45A, GADD45B, GALK1, GALNT8, GATA4, GATAD2B, GCDH, GDF15, GEN1, GJC1, GOLT1B, GPC1, GPHN, GPR3, GPR39, GPR63, GPRC5A, GPRC5B, GPX1, GPX3, GTF2I, GTF2IRD1, GUCY1A2, H1-10, H1-4, H2AC11, H2AJ, H2AX, H2AZ1, H2BC5, H3-3B, H3C1, H3C14, H3C15, H4C14, H4C15, H4C16, H4C5, H4C9, HBEGF, HCN4, HDAC11, HDAC9, HEG1, HELZ, HES1, HEXIM1, HIPK2, HMG20B, HMGB2, HMGXB4, HOMER3, HOXA13, HOXA4, HOXB5, HOXB6, HSPA12A, HSPA1B, HSPA6, HTRA3, HUNK, IDI1, IER2, IER3, IER5, IFNLR1, IGF1R, IL11, IL1B, IL24, IL4R, INO80, INSIG1, IRS1, ITGA6, ITPKB, JUN, JUNB, KAT6A, KAT6B, KAZN, KCNA1, KCNA2, KCNC1, KCNJ8, KCNK12, KIF11, KIF18B, KIF1B, KIF20B, KIF21A, KIF21B, KIF26A, KIF2A, KLK5, LAG3, LAMTOR1, LARP1, LCLAT1, LHFPL2, LHX4, LIMK2, LIN28B, LIPC, LMTK2, LORICRIN, LOX, LUZP1, LZTS1, MAFB, MAGI1, MAGI3, MAN2B1, MAP1LC3B, MAP3K3, MAP3K4, MAP3K9, MAP4K3, MAPK14, MARCHF4, MATN4, MAVS, MB21D2, MCM9, MED13, MED13L, MED22, MEGF9, MEIS3, MELK, MET, MGA, MICAL3, MIDEAS, MITF, MKI67, MMP1, MMP9, MN1, MOB3B, MRPS15, MRTFA, MRTFB, MSH6, MSX1, MTUS1, MUC15, MVB12A, MVB12B, MXD1, MYBL1, MYEOV, MYO10, MYO9A, MZT1, NAA38, NACA, NAV2, NAV3, NCOA1, NCOA2, NCOA7, NCR3LG1, NDE1, NDOR1, NDUFA6, NDUFB2, NDUFB4, NDUFB8, NECTIN1, NECTIN3, NET1, NFAT5, NFATC3, NFIA, NFIB, NFIC, NHSL2, NLGN4X, NPPC, NR2C2, NR3C1, NR4A1, NR4A3, NRF1, NRG2, NRSN2, NT5C, NUAK1, NUBP2, NUP153, OTUB1, OTUD4, OTULIN, PAGE1, PAN3, PANK1, PBK, PCDH8, PCDHAC2, PCDHGA4, PCDHGA6, PCDHGA8, PCDHGB5, PCDHGC5, PCSK1N, PDE5A, PDE7A, PDGFRA, PDIK1L, PDP1, PDXP, PDZD8, PEAK1, PEX19, PFN2, PGM2L1, PHACTR4, PHF2, PHLDA2, PHPT1, PIF1, PIK3C2B, PIK3R1, PIK3R4, PIKFYVE, PIM3, PIP4K2A, PIP5K1C, PKN1, PLEKHG1, PLEKHG3, PLK2, PLK4, PNCK, PODXL2, POLD3, POLQ, POLR3B, POMK, POU2F1, PPARGC1B, PPP1R26, PPP1R35, PPP2R2C, PPP2R5E, PPP6R3, PRKAA2, PRKCE, PRKCQ, PRRX1, PTCH1, PTK2, PTPN14, PTPN3, PTTG1, PUM1, PUM2, RABAC1, RAD51, RAD54L2, RAPGEF5, RAPGEF6, RBFOX3, RBL1, RBPJ, RCAN1, RCE1, RCOR1, REEP4, REL, RELL1, REV1, REV3L, RFX7, RGMA, RGS16, RNF122, RNF144A, RNF145, RNF38, RNF6, RNF8, ROCK2, ROR2, RPL10, RPL10A, RPL11, RPL13, RPL13A, RPL15, RPL17, RPL17-C18orf32, RPL18, RPL19, RPL21, RPL22L1, RPL23, RPL23A, RPL24, RPL27A, RPL28, RPL29, RPL3, RPL31, RPL32, RPL34, RPL35, RPL35A, RPL36, RPL38, RPL39, RPL5, RPL7, RPL7A, RPL9, RPS10, RPS13, RPS14, RPS15A, RPS16, RPS17, RPS18, RPS2, RPS20, RPS23, RPS24, RPS25, RPS27, RPS27A, RPS3A, RPS4X, RPS6KC1, RPS7, RPS8, RPS9, RRP1B, RTF1, RXRA, S1PR5, SAT1, SBK1, SCN8A, SEC24B, SENP1, SENP3, SERPINA1, SERTAD1, SGK1, SH3RF1, SH3RF2, SHISA4, SHOX2, SHROOM3, SIK2, SIN3A, SIX4, SLC11A2, SLC16A4, SLC25A4, SLC25A6, SLC26A2, SLC2A12, SLC38A1, SLC39A14, SLC39A4, SLC46A1, SLC9A2, SLC9A6, SMAD3, SMAD6, SMAGP, SMARCAD1, SMC3, SMG1, SMG7, SMURF2, SNTA1, SNTB2, SNX27, SOCS1, SOCS5, SORBS3, SOS1, SOS2, SOX13, SOX17, SPATA13, SPIRE1, SPTLC2, SRGAP1, SRGAP2, SRGAP2C, SRPK2, SSH2, STEAP1B, STMN1, STX17, STXBP2, SYCE1, SYDE1, SYP, TAF10, TAF11L11, TAF3, TAF4, TAOK1, TBX18, TCEANC2, TCF4, TEAD1, TENT4B, TFAP4, TGFBR3, TIAM1, TICRR, TIMM10, TIMM13, TIMP1, TJP1, TLK1, TLK2, TMSB10, TNFAIP8, TNFRSF12A, TNFRSF21, TNFRSF8, TNFSF9, TNS3, TOMM7, TP53TG3E, TP73, TRABD2A, TRABD2B, TRAF3, TRAF5, TRAM2, TREM1, TRERF1, TRIM32, TRIM56, TRPS1, TSC22D3, TTBK2, TTK, TUBB2A, TUBB4B, TUT4, TYMP, UBB, UBE2C, UBE2G1, UBE2S, UBE2V2, UCK2, UHRF1, UPK3BL1, UPRT, UQCRHL, USP37, USP53, USP54, VANGL1, VDR, VGF, VPS13C, WFS1, XPO1, XRCC2, ZFHX2, ZHX2, ZNRF3, ZRANB1

Column: Table_3.xlsx-BMK_24h_DMSO_vs_24h_LY2606368-gene_name
Caption: levels of these 105 genes are listed in a heatmap ( Figure 7A and **Table S3**)  Fold changes in genes detected in all samples  Click here for additional data file
Genes (662): AAK1, ABCG1, ABCG4, ACAA1, ACTG1, ADA, ADAMTS3, ADAP1, ADORA2A, ADPRHL1, ADRA2C, AFAP1, AFF1, AGO1, AGO2, AGT, AHCTF1, AHDC1, AIP, AKAP13, AKAP5, AKNA, ALDH3A2, ALDOA, ALKBH7, ALKBH8, AMFR, AMOTL1, APOE, AQP1, AR, ARC, ARHGAP12, ARHGAP23, ARHGEF11, ARHGEF26, ARHGEF4, ARHGEF7, ARK2C, ARL6IP1, ARSJ, ASAP1, ASS1, ASTL, ATF3, ATF4, ATF7IP, ATP2B4, ATP5MG, AUNIP, B4GALT5, BACH2, BAZ1A, BAZ2B, BBX, BCL2, BCL2L11, BCL9, BCL9L, BDP1, BHLHE41, BLM, BMPR1A, BORCS8-MEF2B, BPTF, BRD3, BRI3BP, BRIP1, BRWD1, C1QL1, CACNA1A, CALN1, CASP2, CBX2, CBX4, CCL20, CCL3, CCL4, CCNE2, CCNF, CCNJL, CDC14A, CDC20, CDC25A, CDC42EP4, CDC42SE2, CDCA2, CDH18, CDK6, CDKN1A, CDKN1C, CDYL2, CECR2, CENPC, CEP170, CFD, CGB1, CGB5, CHAF1A, CHCHD7, CHD1, CHD7, CHD9, CHI3L1, CHST7, CITED2, CLDND1, CLOCK, CLUL1, CNN1, CNNM2, CNOT6, CNOT6L, COPZ1, COX5B, COX7A2, CRABP2, CREB1, CREBBP, CRTC3, CSNK1G1, CSPP1, CTDP1, CTDSPL, CXCL8, CYB561A3, DCAF16, DCBLD1, DCBLD2, DCLRE1A, DDI2, DDIT3, DDX6, DET1, DICER1, DIXDC1, DNAJC25-GNG10, DNMT3B, DOP1A, DPY19L2, DPYSL2, DSTYK, DUSP3, DYRK1A, E2F2, E2F3, E2F7, EEF1D, EEF1G, EGFR, EIF1, EIF3K, EIF4A1, EIF4A2, ELOVL6, EP300, EPHA4, EPHB4, ERCC6L, ETV1, ETV5, ETV6, EXO1, EXPH5, FAHD2B, FAM111B, FAM217B, FANCM, FBXO2, FGF2, FGFR2, FIGN, FIGNL1, FOS, FOSB, FOXJ1, FOXJ3, FOXK1, FOXK2, FOXM1, FOXN2, FOXN3, FOXO4, FOXP1, FSBP, FZD6, FZD8, GABARAPL1, GADD45A, GADD45B, GALK1, GALNT8, GATA4, GATAD2B, GCDH, GDF15, GEN1, GJC1, GOLT1B, GPC1, GPHN, GPR3, GPR39, GPR63, GPRC5A, GPRC5B, GPX1, GPX3, GTF2I, GTF2IRD1, GUCY1A2, H1-10, H1-4, H2AC11, H2AC18, H2AC19, H2AJ, H2AX, H2AZ1, H2BC5, H3-3B, H3C1, H3C14, H3C15, H3C2, H4C14, H4C15, H4C16, H4C5, H4C9, HBEGF, HCN4, HDAC11, HDAC9, HEG1, HELZ, HES1, HEXIM1, HIPK2, HMG20B, HMGB2, HMGXB4, HOMER3, HOXA13, HOXA4, HOXB5, HOXB6, HSPA12A, HSPA1B, HSPA6, HTRA3, HUNK, IDI1, IER2, IER3, IER5, IFNLR1, IGF1R, IL11, IL1B, IL24, IL4R, INO80, INSIG1, IRS1, ITGA6, ITPKB, JUN, JUNB, KAT6A, KAT6B, KAZN, KCNA1, KCNA2, KCNC1, KCNJ8, KCNK12, KIF11, KIF18B, KIF1B, KIF20B, KIF21A, KIF21B, KIF26A, KIF2A, KLK5, LAG3, LAMTOR1, LARP1, LCLAT1, LHFPL2, LHX4, LIMK2, LIN28B, LIPC, LMTK2, LOX, LUZP1, LZTS1, MAFB, MAGI1, MAGI3, MAN2B1, MAP1LC3B, MAP3K3, MAP3K4, MAP3K9, MAP4K3, MAPK14, MATN4, MAVS, MB21D2, MCM9, MED13, MED13L, MED22, MEGF9, MEIS3, MELK, MET, MGA, MICAL3, MIDEAS, MITF, MKI67, MMP1, MMP9, MN1, MOB3B, MRPS15, MRTFA, MRTFB, MSH6, MSX1, MTUS1, MUC15, MVB12A, MVB12B, MXD1, MYBL1, MYEOV, MYO10, MYO9A, MZT1, NAA38, NACA, NAV2, NAV3, NCOA1, NCOA2, NCOA7, NCR3LG1, NDE1, NDOR1, NDUFA6, NDUFB2, NDUFB4, NDUFB8, NECTIN1, NECTIN3, NET1, NFAT5, NFATC3, NFIA, NFIB, NFIC, NHSL2, NLGN4X, NPPC, NR2C2, NR3C1, NR4A1, NR4A3, NRF1, NRG2, NRSN2, NT5C, NUAK1, NUBP2, NUP153, OTUB1, OTUD4, OTULIN, PAGE1, PAN3, PANK1, PBK, PCDH8, PCDHAC2, PCDHGA4, PCDHGA6, PCDHGA8, PCDHGB5, PCDHGC5, PCSK1N, PDE5A, PDE7A, PDGFRA, PDIK1L, PDP1, PDXP, PDZD8, PEAK1, PEX19, PFN2, PGM2L1, PHACTR4, PHF2, PHLDA2, PHPT1, PIF1, PIK3C2B, PIK3R1, PIK3R4, PIKFYVE, PIM3, PIP4K2A, PIP5K1C, PKN1, PLEKHG1, PLEKHG3, PLK2, PLK4, PNCK, PODXL2, POLD3, POLQ, POLR3B, POMK, POU2F1, PPARGC1B, PPP1R26, PPP1R35, PPP2R2C, PPP2R5E, PPP6R3, PRKAA2, PRKCE, PRKCQ, PRRX1, PTCH1, PTK2, PTPN14, PTPN3, PTTG1, PUM1, PUM2, RABAC1, RAD51, RAD54L2, RAPGEF5, RAPGEF6, RBFOX3, RBL1, RBPJ, RCAN1, RCE1, RCOR1, REEP4, REL, RELL1, REV1, REV3L, RFX7, RGMA, RGS16, RNF122, RNF144A, RNF145, RNF38, RNF6, RNF8, ROCK2, ROR2, RPL10, RPL10A, RPL11, RPL13, RPL13A, RPL15, RPL17, RPL17-C18orf32, RPL18, RPL19, RPL21, RPL22L1, RPL23, RPL23A, RPL24, RPL27A, RPL28, RPL29, RPL3, RPL31, RPL32, RPL34, RPL35, RPL35A, RPL36, RPL38, RPL39, RPL5, RPL7, RPL7A, RPL9, RPS10, RPS13, RPS14, RPS15A, RPS16, RPS17, RPS18, RPS2, RPS20, RPS23, RPS24, RPS25, RPS27, RPS27A, RPS3A, RPS4X, RPS6KC1, RPS7, RPS8, RPS9, RRP1B, RTF1, RXRA, S1PR5, SAT1, SBK1, SCN8A, SEC24B, SENP1, SENP3, SERPINA1, SERTAD1, SGK1, SH3RF1, SH3RF2, SHISA4, SHOX2, SHROOM3, SIK2, SIN3A, SIX4, SLC11A2, SLC16A4, SLC25A4, SLC25A6, SLC26A2, SLC2A12, SLC38A1, SLC39A14, SLC39A4, SLC46A1, SLC9A2, SLC9A6, SMAD3, SMAD6, SMAGP, SMARCAD1, SMC3, SMG1, SMG7, SMURF2, SNTA1, SNTB2, SNX27, SOCS1, SOCS5, SORBS3, SOS1, SOS2, SOX13, SOX17, SPATA13, SPIRE1, SPTLC2, SRGAP1, SRGAP2, SRGAP2C, SRPK2, SSH2, STEAP1B, STMN1, STX17, STXBP2, SYCE1, SYDE1, SYP, TAF10, TAF11L11, TAF3, TAF4, TAOK1, TBX18, TCEANC2, TCF4, TEAD1, TENT4B, TFAP4, TGFBR3, TIAM1, TICRR, TIMM10, TIMM13, TIMP1, TJP1, TLK1, TLK2, TMSB10, TNFAIP8, TNFRSF12A, TNFRSF21, TNFRSF8, TNFSF9, TNS3, TOMM7, TP53TG3E, TP73, TRABD2A, TRABD2B, TRAF3, TRAF5, TRAM2, TREM1, TRERF1, TRIM32, TRIM56, TRPS1, TSC22D3, TTBK2, TTK, TUBB2A, TUBB4B, TUT4, TYMP, UBB, UBE2C, UBE2G1, UBE2S, UBE2V2, UCK2, UHRF1, UPK3BL1, UPRT, UQCRHL, USP37, USP53, USP54, VANGL1, VDR, VGF, VPS13C, WFS1, XPO1, XRCC2, ZFHX2, ZHX2, ZNRF3, ZRANB1
